Paper: PMC3526003
Source: Rummagene, which extracts columns of genes from supplementary tables. Genes are given as human symbols even where the study used another organism, and not in the table's order.

Column: v1.xml-Table_1-Unnamed_9
Genes (7): MMP11 ST7 CDK2AP1 ST14 KLF6 CRYBG1 IL24
